Gene lists read by software from the paper's tables and supplementary files (Rummagene). Names were converted to human gene symbols, whatever the organism studied; row order is not kept.

Genes (2074): AAGAB, AAK1, AARSD1, AASDHPPT, ABCA10, ABCA3, ABCA5, ABCB9, ABCC12, ABCC8, ABCF3, ABCG2, ABCG4, ABHD10, ABHD12, ABHD16A, ABI2, ABLIM2, ABR, ABRACL, ACADSB, ACAT2, ACLY, ACOT4, ACOT7, ACOT8, ACP1, ACP2, ACSL6, ACTR10, ACTR1A, ACTR1B, ACY3, ADAM11, ADAM22, ADAM23, ADAP1, ADARB2, ADCK1, ADCY1, ADD1, ADD2, ADGRA1, ADGRB2, ADGRL1, ADO, ADORA1, ADRA1D, ADSS2, AFG3L2, AGK, AGL, AGPAT3, AGRN, AHNAK2, AIFM1, AKAP11, AKAP6, ALDH1A3, ALDH8A1, ALG13, ALKBH6, ALKBH8, AMACR, AMIGO1, AMN1, ANAPC1, ANAPC15, ANAPC2, ANAPC5, ANAPC7, ANK2, ANK3, ANKMY2, ANKRD13C, ANKRD13D, ANKRD24, ANKRD29, ANKRD34A, ANKRD34C, ANKRD39, ANKRD52, ANKRD54, ANO1, ANXA6, AP1AR, AP2A1, AP2M1, AP3B2, AP3D1, AP3M2, APBA2, APBB1, APBB3, APC2, APEH, APEX1, APP, APPBP2, APPL1, ARC, AREL1, ARF3, ARF5, ARFGAP1, ARFGAP2, ARFGEF2, ARHGAP20, ARHGAP44, ARHGDIG, ARHGEF11, ARHGEF2, ARHGEF4, ARHGEF7, ARHGEF9, ARIH1, ARIH2, ARK2C, ARL1, ARL4D, ARL6, ARL8B, ARMC1, ARMC7, ARMC8, ARMCX3, ARMCX4, ARMCX5, ARPC1A, ARPC5L, ARRB1, ASAH2, ASAH2B, ASAP2, ASB13, ASB8, ASH2L, ASL, ASNS, ASPHD1, ASPHD2, ASPNAT, ATAD1, ATCAY, ATG13, ATG14, ATG16L1, ATG2A, ATG2B, ATG4D, ATG9A, ATL1, ATMIN, ATP13A2, ATP1A1, ATP1A3, ATP1B1, ATP1B3, ATP2A2, ATP2B1, ATP2B2, ATP5F1A, ATP5F1B, ATP5F1C, ATP5F1D, ATP5MC1, ATP5MC3, ATP5MJ, ATP5PD, ATP5PO, ATP6AP2, ATP6V0A1, ATP6V0D1, ATP6V0E2, ATP6V1A, ATP6V1B2, ATP6V1C1, ATP6V1E1, ATP6V1G2, ATP9A, ATR, ATRN, ATRNL1, ATXN1, ATXN3, ATXN7L3, ATXN7L3B, AUH, AVL9, AZIN2, B3GALT2, B3GNT7, B4GALNT1, B4GALT2, B4GALT6, B9D1, BABAM1, BAG1, BAG6, BASP1, BBS5, BBS7, BCAP29, BCAS3, BCL11A, BCL11B, BCL2L2, BCL7B, BDH1, BECN1, BEND6, BEX1, BEX2, BEX3, BEX4, BEX5, BICDL1, BIVM, BLTP1, BLTP3B, BMERB1, BMPR2, BNIP3L, BORCS5, BPNT2, BRAF, BRI3BP, BRSK1, BRSK2, BRWD1, BSCL2, BTBD3, BTBD6, BTBD8, BTF3L4, C10orf88, C11orf24, C11orf68, C15orf61, C17orf100, C17orf75, C1QTNF4, C1orf216, C2CD2L, C2CD5, C3orf18, C5orf22, C6orf136, CAB39, CABLES2, CABP1, CACNA2D2, CACNB1, CACNB4, CACNG2, CADM2, CADPS, CALM1, CALM2, CALM3, CAMK2B, CAMK2G, CAMK4, CAMKK2, CAMSAP2, CAMTA1, CAMTA2, CAND1, CAND2, CAP2, CAPN1, CAPNS1, CAPS2, CARMIL2, CASD1, CASKIN1, CBX6, CBX7, CCAR2, CCDC122, CCDC127, CCDC136, CCDC184, CCDC186, CCDC25, CCDC43, CCDC85B, CCM2, CCNDBP1, CCNI, CCNQ, CCSER2, CD320, CD34, CD46, CD47, CD99L2, CDC40, CDC42SE2, CDC50A, CDC7, CDH6, CDK14, CDK16, CDK5, CDK5R2, CDKL2, CDKL5, CDKN2D, CDS1, CDS2, CELSR2, CELSR3, CEND1, CENPS-CORT, CEP15, CEP170B, CEP68, CERCAM, CERK, CERT1, CES2, CFAP20, CFAP263, CFAP36, CFAP410, CFC1, CFC1B, CGREF1, CHAF1A, CHAMP1, CHCHD4, CHGA, CHGB, CHIC1, CHL1, CHM, CHML, CHMP3, CHMP7, CHN1, CHP1, CHRNA2, CHRNB2, CHST2, CHST8, CIAO1, CIAO3, CIAPIN1, CIDEA, CIMIP5, CINP, CIRBP, CISD2, CKAP5, CKMT1A, CKMT1B, CLASP2, CLBA1, CLCN3, CLCN4, CLCN6, CLEC2L, CLK4, CLOCK, CLSTN1, CLSTN3, CLTC, CLUL1, CLVS2, CMAS, CMC2, CMTR1, CNIH3, CNNM1, CNNM2, CNOT7, CNTNAP1, CNTNAP2, COA7, COBLL1, COL10A1, COL11A2, COL19A1, COL24A1, COL25A1, COL9A1, COL9A3, COPG1, COPS3, COPS7A, COQ10A, COQ4, COQ7, CORO2A, CORO2B, CORO6, CORO7, CORT, COX5A, COX6C, COX7A1, COX7A2, COX7B, COX8A, COXFA4, CPEB3, CPLX1, CPLX2, CPNE9, CPT1C, CRCP, CRH, CRHBP, CRMP1, CRTAC1, CS, CSRNP3, CTNNBIP1, CTPS1, CTSF, CTTNBP2, CUEDC2, CX3CL1, CYB561, CYB561D1, CYC1, CYCS, CYP1A1, CYP24A1, CYP2E1, CYP51A1, CYRIA, CYRIB, CYTH2, DAB2IP, DACT2, DACT3, DAGLA, DBNDD1, DCAF8, DCC, DCK, DCLK1, DCTN1, DCTN2, DCTN3, DCUN1D2, DCUN1D4, DCX, DDB1, DDHD1, DDHD2, DDX1, DDX25, DDX41, DDX42, DECR2, DEMA1, DEPDC5, DESI1, DGCR2, DGKI, DGKQ, DHCR24, DHRS7B, DHX30, DHX36, DHX57, DIPK1A, DIPK1B, DIRAS1, DIRAS2, DLAT, DLD, DLG3, DLGAP1, DMAC2L, DMXL1, DMXL2, DNAJA2, DNAJB14, DNAJC11, DNAJC16, DNAJC18, DNAJC27, DNAJC28, DNAJC5, DNAJC6, DNM1, DNM1L, DNM3, DOCK3, DOHH, DOP1A, DOP1B, DPP10, DPP6, DPP8, DPY19L2, DPYSL4, DPYSL5, DTD1, DTX3, DTX4, DUSP3, DUSP4, DYNC1H1, DYNC1I1, DYNC1LI1, DYNLL2, DYNLT2B, DYNLT3, E2F1, EBNA1BP2, ECPAS, EDC4, EDN3, EFR3A, EFR3B, EID1, EID2, EIF2AK1, EIF2B5, EIF3K, EIF4E, EIF4E2, EIF4E3, EIF4ENIF1, EIF4G3, EIF4H, EIF5A2, ELAVL2, ELAVL3, ELMO1, ELMOD1, ELOVL4, ELOVL6, ELP5, EMILIN3, EML2, ENDOG, ENDOV, ENO2, ENOPH1, ENSA, ENTPD3, ENTPD4, ENTPD6, ENTREP2, ENTREP3, ENY2, EPB41L1, EPB41L3, EPHA10, EPHB3, EPHB6, EPS15, ERLEC1, ETV5, EVI5L, EXOC3, EXTL1, EXTL2, EXTL3, F7, FAAH, FABP3, FADS6, FAM131A, FAM131B, FAM131C, FAM168B, FAM171A1, FAM174A, FAM204A, FAM216A, FAM217B, FAM219A, FAM219B, FAM221A, FAM228A, FAM234B, FAM241B, FAM3A, FAM3C, FAM43B, FAM76A, FAM78B, FAM81A, FAM8A1, FANCF, FANCM, FAR2, FARSA, FARSB, FASN, FAXC, FBLL1, FBLN7, FBN3, FBXL15, FBXL17, FBXL18, FBXL2, FBXL20, FBXO25, FBXO3, FBXO41, FBXO44, FBXO45, FBXO9, FBXW2, FBXW5, FBXW7, FCHO1, FDPS, FDX2, FEN1, FGF12, FGF13, FGF14, FGF9, FH, FHL2, FIBP, FIS1, FKBP11, FKBP8, FLOT2, FLRT1, FMNL1, FMR1, FNDC10, FNDC4, FNDC5, FOXRED1, FRA10AC1, FRAS1, FRG1, FRK, FRMPD1, FRMPD2, FRMPD4, FRS3, FSD1, FSTL4, FTSJ1, FXR2, FXYD7, FYRD1, G3BP2, GABARAPL1, GABBR1, GABRA1, GABRB2, GABRD, GABRG3, GAD1, GAD2, GALNT11, GAP43, GARNL3, GARS1, GAS7, GBA1, GBA2, GBP4, GCC2, GDAP1, GDE1, GDI1, GDPD1, GEN1, GFOD2, GGT7, GHITM, GIGYF1, GIPC1, GIT1, GLCE, GLG1, GLMN, GLRB, GLS, GLS2, GLT1D1, GLYR1, GMPR2, GMPS, GNAZ, GNB1, GNB5, GNG3, GNG4, GNG7, GNL1, GOLGA2, GOLGA8B, GOPC, GOT1, GOT2, GPC1, GPCPD1, GPD1L, GPHN, GPI, GPLD1, GPR12, GPR137C, GPR149, GPR158, GPR3, GPR61, GPR85, GPRASP1, GPRASP2, GPS1, GPX4, GRAMD1B, GRIA3, GRID1, GRIK1, GRIK3, GRIN2A, GRK2, GRK6, GRM8, GRPEL2, GRSF1, GSK3A, GSK3B, GSS, GSTA4, GUCY1A2, GUCY1B1, HABP4, HAGH, HAGHL, HAPLN1, HAPLN4, HARS1, HBQ1, HBS1L, HCCS, HCN1, HCN2, HCRTR1, HDAC9, HDHD2, HEATR5B, HECW1, HECW2, HENMT1, HERC1, HERC2, HERC3, HGSNAT, HID1, HINT1, HIRA, HIVEP2, HLTF, HMCES, HMCN1, HMG20A, HMGB3, HMGCR, HMGCS1, HMOX2, HNRNPA0, HNRNPH2, HNRNPUL2, HPF1, HPRT1, HR, HS3ST5, HS6ST2, HSD11B1L, HSDL1, HSPA12A, HSPA13, HSPBP1, HYAL3, HYCC2, HYLS1, ICA1, ICMT, IDH3A, IDH3B, IDH3G, IDI1, IFT27, IFT54, IGLON5, IGSF21, IGSF8, IL17REL, ILRUN, IMMT, INA, INF2, INHA, INKA2, INPP4A, INPP5E, INPP5F, INPP5J, INSIG1, IPCEF1, IPO13, IPO9, IQCB1, IQSEC1, IQSEC3, IRF2BP1, IRGQ, ISCA1, ITFG1, ITGB1BP1, ITIH5, ITM2A, ITPK1, JADE2, JAKMIP1, JAZF1, JCAD, KAT14, KATNAL1, KATNB1, KAZALD1, KBTBD3, KBTBD4, KBTBD7, KCMF1, KCNA1, KCNA2, KCNAB1, KCNAB2, KCNAB3, KCNB1, KCNC2, KCNC3, KCNF1, KCNH2, KCNH8, KCNIP1, KCNIP3, KCNJ11, KCNJ9, KCNK1, KCNMA1, KCNQ3, KCNS3, KCTD1, KCTD13, KCTD17, KCTD9, KDM2B, KDM4A, KIAA0232, KIAA0319L, KIAA0513, KIDINS220, KIF1A, KIF1B, KIF21A, KIF3A, KIF3B, KIF5C, KIFAP3, KIFBP, KIFC2, KIT, KLC1, KLC2, KLF13, KLF9, KLHDC2, KLHDC3, KLHL11, KLHL22, KLHL3, KLHL42, KLRC2, KPNA6, KRABD3, KRABD5, KRAS, KRT222, KRT5, KYAT3, LAMTOR3, LANCL1, LARP4B, LARP6, LASP1NB, LBH, LCMT1, LDLRAD4, LGALSL, LGI2, LGI3, LHFPL3, LHFPL4, LIAT1, LIG4, LIMK1, LIN54, LIN7B, LINC02798, LINGO1, LMBR1, LMBRD2, LMOD3, LMTK1, LMTK3, LNP1, LNX1, LOC730098, LONRF2, LPCAT4, LPGAT1, LRFN3, LRFN4, LRP11, LRP8, LRPPRC, LRRC14, LRRC17, LRRC20, LRRC4, LRRC40, LRRC47, LRRC4B, LRRC73, LRRC75A, LRRC8B, LRRTM1, LRRTM3, LRTM2, LSAMP, LSM11, LSM14B, LSR, LTN1, LURAP1, LYNX1, LYRM4, LYRM7, LYRM9, LZTS1, MADD, MAFG, MAGED1, MAGEE1, MAGEF1, MAL2, MANBAL, MANSC1, MAP10, MAP1A, MAP1B, MAP1LC3A, MAP2, MAP2K1, MAP2K2, MAP2K4, MAP2K7, MAP3K10, MAP3K12, MAP3K13, MAP3K9, MAP6, MAP7D1, MAP7D2, MAP9, MAPK8, MAPK8IP3, MAPK9, MAPRE2, MAPRE3, MAPT, MARCHF10, MARCHF4, MARCHF6, MARCHF9, MARK1, MARK2, MAT2B, MAZ, MBTPS2, MCAT, MCF2, MCHR1, MCM3AP, MCOLN1, MCRS1, MDGA2, MDH1, MDH2, MDP1, ME3, MEAF6, MECR, MEF2D, MEGF8, MEN1, METAP1, MFF, MFN1, MFN2, MFSD6, MGAT3, MGAT5, MGRN1, MGST3, MIA3, MICAL2, MICOS10, MICOS13, MICU3, MIGA1, MIGA2, MKRN1, MLF2, MLLT11, MLST8, MMP24OS, MOAP1, MOCS2, MORF4L1, MORN3, MOSMO, MPG, MPHOSPH8, MPND, MPP2, MPPED2, MRPL15, MRPL2, MRPL37, MRPL38, MRPL4, MRPL42, MRPL55, MRPS23, MRPS25, MRPS26, MRPS27, MRPS9, MSANTD3, MSTO1, MTCH2, MTFMT, MTFR1L, MTMR2, MTMR4, MTMR6, MTMR7, MTMR9, MTOR, MTX2, MTX3, MVD, MVK, MXRA7, MYADML2, MYBBP1A, MYCBP2, MYEF2, MYG1, MYH10, MYH7B, MYLK2, MYO5A, MYO5B, MYOZ3, MYPOP, MYSM1, N4BP3, NAA40, NAA80, NABP2, NACAD, NACC1, NAE1, NAGPA, NALCN, NAP1L2, NAP1L3, NAP1L5, NAPA, NAPB, NAPEPLD, NAPG, NARF, NARS1, NAXD, NAXE, NBEA, NCALD, NCBP2AS2, NCKAP1, NCOA7, NCR3LG1, NDEL1, NDFIP1, NDFIP2, NDRG3, NDRG4, NDUFA10, NDUFA5, NDUFA8, NDUFAB1, NDUFAF4, NDUFAF5, NDUFAF6, NDUFB1, NDUFB10, NDUFB5, NDUFB8, NDUFB9, NDUFS1, NDUFS2, NDUFS3, NDUFS5, NDUFV1, NDUFV2, NECAB1, NECAB3, NECTIN1, NEFH, NEFM, NEGR1, NETO2, NEU3, NEURL4, NEUROD6, NF1, NFATC2IP, NGEF, NIF3L1, NIPA1, NIPAL2, NIPSNAP1, NIT2, NKIRAS1, NLK, NLN, NME5, NMNAT2, NMU, NNAT, NNT, NOL6, NOMO1, NOS2, NOVA1, NOXA1, NPLOC4, NPTN, NRDC, NREP, NRIP3, NRN1, NRSN1, NRSN2, NRXN2, NRXN3, NSF, NSG1, NSG2, NT5C3B, NT5DC1, NT5M, NTHL1, NTN4, NUAK1, NUDCD3, NUDT2, NUDT21, NUDT22, NUP93, NUTM2A, NUTM2B, NUTM2D, NUTM2E, NXPH1, NXPH2, NYAP1, OAT, OBSL1, OCIAD1, OGDH, OGDHL, OLA1, OLFM1, OLFM3, OPA1, OPA3, OPN3, OPTN, ORAI2, ORC4, OSBP2, OSBPL10, OSBPL1A, OSBPL5, OSBPL6, OSTN, OTUB1, OTUD3, OTUD7A, OXLD1, OXR1, P2RY12, P2RY13, P4HTM, PABIR1, PAFAH1B1, PAIP2, PAK1, PAK5, PALM2AKAP2, PAM, PANK1, PANX2, PAQR9, PARD6A, PARG, PARL, PARP6, PBX1, PCDHA1, PCDHA10, PCDHA3, PCDHA5, PCDHA6, PCDHA7, PCDHA9, PCDHAC1, PCDHAC2, PCDHB10, PCDHB11, PCDHB12, PCDHB13, PCDHB14, PCDHB15, PCDHB2, PCDHB3, PCGF3, PCLO, PCMT1, PCNX3, PCP4, PCP4L1, PCSK1, PCSK1N, PCSK2, PCYOX1, PCYOX1L, PCYT2, PDAP1, PDCD6, PDCD6IP, PDE10A, PDE4A, PDE6B, PDE8B, PDGFRA, PDHA1, PDHB, PDK3, PDP1, PDS5B, PDXP, PDZD7, PDZD8, PEBP1, PEF1, PEG3, PELI3, PER2, PEX11B, PEX16, PEX5, PEX5L, PFDN1, PFKM, PFKP, PFN2, PGBD4, PGBD5, PGP, PHACTR1, PHF20L1, PHF24, PHKG2, PHYHIPL, PI4K2A, PI4KA, PIAS2, PICK1, PIGL, PIGS, PIGX, PIGZ, PIH1D1, PIK3C3, PIK3CB, PIK3R2, PIK3R4, PIN1, PINK1, PIP4P1, PIP4P2, PITPNA, PITPNB, PITRM1, PJA2, PKM, PLA2G6, PLBD2, PLCB1, PLCL2, PLD3, PLEKHA1, PLEKHB2, PLEKHJ1, PLPP6, PLPP7, PLXDC1, PLXNA2, PMS2, PNKD, PNMA1, PNMA2, PNMA3, PNMA6A, PNMA8B, PNPLA3, POLDIP2, POLR2B, POLR2E, POLR3E, POLR3F, POLRMT, POMGNT1, POMGNT2, POP7, PORCN, POU6F1, PPARGC1A, PPARGC1B, PPFIA3, PPIA, PPIP5K2, PPM1A, PPM1E, PPM1H, PPM1L, PPME1, PPP1R11, PPP1R12B, PPP1R12C, PPP1R14C, PPP1R16B, PPP1R2, PPP1R21, PPP1R3F, PPP1R7, PPP1R9A, PPP2CA, PPP2R1A, PPP2R2B, PPP2R2C, PPP2R5B, PPP2R5D, PPP2R5E, PPP3CA, PPP3CB, PPP3R1, PPP5C, PPP6R2, PPTC7, PRDM10, PRDM2, PRDX2, PRDX5, PREP, PREPL, PRICKLE1, PRKAA1, PRKACB, PRKAG1, PRKAR1A, PRKAR1B, PRKAR2B, PRKCB, PRKCE, PRKCZ, PRKRA, PRMT8, PROM1, PRPF40B, PRPS1, PRPS2, PRR4, PRRT3, PSMA4, PSMA5, PSMB2, PSMB5, PSMB6, PSMB7, PSMC2, PSMC3, PSMD1, PSMD11, PSMD12, PSMD14, PSMD2, PSMD3, PSMD7, PSME3IP1, PSMG3, PTCHD4, PTGES2, PTGES3L, PTGFRN, PTPA, PTPN11, PTPN3, PTPRD, PTPRN, PTPRN2, PTPRS, PTS, PVALB, PWWP3A, QARS1, R3HCC1, R3HDM2, RAB11A, RAB11FIP2, RAB11FIP4, RAB11FIP5, RAB14, RAB15, RAB22A, RAB2A, RAB39B, RAB3A, RAB3C, RAB3GAP2, RAB40A, RAB40C, RAB4B, RAB6A, RAB6B, RABEPK, RABGGTA, RABIF, RABL6, RAC3, RAD1, RAD23A, RAD51D, RAI1, RALB, RALGAPB, RALGPS1, RANBP6, RANGAP1, RAP1GAP, RAP1GDS1, RAP2A, RASA1, RASGEF1A, RASGRF1, RASGRP1, RASL10B, RBFOX1, RBFOX2, RBM11, RBM3, RBSN, RCAN2, RCHY1, RCN2, RCOR3, REEP1, REEP2, REEP5, RELCH, RELL2, REPS2, RERGL, RETREG2, REXO1, RFK, RFX5, RGP1, RGS4, RGS5, RGS7, RGS7BP, RHEBL1, RHOBTB1, RHOBTB2, RHOT2, RIC1, RIMKLA, RINT1, RITA1, RMND5B, RNASEH1, RNF11, RNF112, RNF123, RNF126, RNF14, RNF157, RNF170, RNF187, RNF215, RNF220, RNF26, RNF34, RNF41, RNF44, RNFT2, RNMT, RNPS1, ROCK2, ROGDI, RPGRIP1L, RPH3A, RPP25, RPRD1A, RPS6KA4, RPS6KL1, RPUSD1, RPUSD3, RRAGA, RTCA, RTF1, RTKN2, RTL8C, RTN1, RTN2, RTN3, RTN4, RUNDC1, RUSC2, RUSF1, RWDD2A, RXRB, SACS, SAE1, SAMD12, SAMD5, SAMM50, SANBR, SAP30L, SAPCD2, SARS1, SARS2, SBK1, SBNO1, SC5D, SCAI, SCAMP1, SCAMP5, SCART1, SCG5, SCHIP1, SCN1A, SCN1B, SCN2A, SCN2B, SCN4B, SCN8A, SCNN1D, SCOC, SCRN2, SCRN3, SCRT1, SCYL1, SCYL3, SDHA, SDR39U1, SEC14L5, SEC23A, SEC61A2, SECISBP2, SEH1L, SELENOH, SELENOI, SEMA3G, SEMA7A, SENP2, SENP5, SEPTIN12, SERF1B, SERINC3, SERPINI1, SERTAD4, SETD4, SEZ6, SEZ6L2, SFTPD, SFXN1, SGIP1, SGTB, SH3BGRL2, SH3GLB2, SHD, SIAE, SIK3, SKIC2, SKIC3, SKIC8, SKP1, SLC12A1, SLC12A5, SLC16A7, SLC22A15, SLC22A17, SLC23A2, SLC24A2, SLC25A11, SLC25A12, SLC25A14, SLC25A15, SLC25A27, SLC25A3, SLC25A32, SLC25A36, SLC25A4, SLC25A40, SLC25A44, SLC25A45, SLC25A46, SLC25A5, SLC25A6, SLC27A4, SLC28A2, SLC29A1, SLC2A11, SLC2A6, SLC30A4, SLC30A9, SLC32A1, SLC33A2, SLC35A1, SLC35B3, SLC35B4, SLC35E2B, SLC35E3, SLC35F1, SLC35F3, SLC35G1, SLC36A1, SLC36A4, SLC37A4, SLC38A1, SLC38A11, SLC38A5, SLC39A10, SLC39A3, SLC44A5, SLC45A1, SLC4A8, SLC66A2, SLC6A1, SLC6A12, SLC6A15, SLC6A17, SLC6A6, SLC7A1, SLC7A8, SLC8A3, SLC9A1, SLC9A6, SLITRK1, SLITRK3, SLX4, SMAP1, SMAP2, SMIM10L1, SMIM10L2A, SMIM10L2B, SMIM13, SMIM14, SMIM18, SMIM45, SMPD3, SMURF1, SMYD2, SNAP25, SNAP91, SNCB, SNN, SNORC, SNRK, SNU13, SNX10, SNX14, SNX16, SNX17, SNX22, SNX25, SNX30, SNX4, SOCS5, SOHLH1, SORL1, SOWAHB, SPAG7, SPATA2L, SPDEF, SPEF1, SPG7, SPHK2, SPIN1, SPIN3, SPNS2, SPOCK1, SPOCK2, SPPL2B, SPPL3, SPRED3, SPRN, SPRY4, SPRYD3, SPRYD7, SPTBN2, SPTSSB, SRD5A1, SREBF2, SRP19, SRPK2, SRSF2, SS18L1, SSBP3, SST, SSX2IP, ST3GAL3, ST3GAL5, ST8SIA1, ST8SIA3, ST8SIA5, STAM, STARD4, STAU2, STK24, STK25, STK39, STMN1, STMN2, STMN3, STRADA, STRBP, STRN4, STS, STUB1, STX1B, STXBP1, STXBP5, STXBP5L, SUCLA2, SUDS3, SUGP2, SULT1A2, SULT4A1, SUPT16H, SUPT5H, SURF2, SUSD5, SUV39H1, SV2A, SV2B, SVOP, SYCE1, SYNDIG1, SYNGR1, SYNGR3, SYNJ1, SYNJ2, SYNPO2, SYP, SYT1, SYT11, SYT12, SYT13, SYT15, SYT16, SYT2, SYT3, SYT4, SYT5, TAB1, TAB3, TAC1, TACC2, TACR1, TADA1, TAF13, TAGLN3, TANGO2, TAOK2, TARBP1, TATDN2, TBC1D10B, TBC1D22B, TBC1D25, TBC1D30, TBC1D4, TBC1D9, TBCC, TBL1XR1, TCAF1, TCEA2, TCEAL7, TCERG1, TCF25, TCP11L1, TDRKH, TECPR1, TESC, TGFBRAP1, THEM4, THEM6, THOC5, THOP1, THY1, TIMM13, TIMM17A, TIPRL, TLE5, TLN2, TM2D3, TM7SF2, TMCC2, TMEM121B, TMEM129, TMEM132B, TMEM141, TMEM150C, TMEM151B, TMEM160, TMEM169, TMEM17, TMEM177, TMEM178B, TMEM179, TMEM222, TMEM229B, TMEM240, TMEM250, TMEM33, TMEM38A, TMEM63B, TMEM63C, TMEM8B, TMOD2, TMX4, TOGARAM1, TOM1L2, TOMM20, TOMM40, TOMM40L, TOMM70, TOP2B, TOPBP1, TOR1A, TOX2, TPBG, TPCN2, TPD52, TPI1, TPPP, TRAF3, TRAPPC10, TRAPPC11, TRAPPC13, TRAPPC14, TRAPPC2L, TRAPPC6B, TRAPPC9, TRIB2, TRIM2, TRIM23, TRIM3, TRIM33, TRIM37, TRIM44, TRIM46, TRIM66, TRMT9B, TRO, TRPC1, TRPC3, TRPC4AP, TRPM2, TRPT1, TRUB1, TSC2, TSHR, TSLIG3B, TSLIG3C, TSNAX, TSPAN5, TSPYL5, TSR2, TTBK1, TTBK2, TTC13, TTC19, TTC3, TTC39B, TTL, TTLL12, TTLL7, TTPAL, TUBA1B, TUBA4A, TUBB3, TUBG1, TUBG2, TUBGCP3, TUSC2, TXNL4A, UBA5, UBAP1L, UBE2E3, UBE2K, UBE2N, UBE2O, UBE2Q1, UBE2QL1, UBE2V1, UBE2V2, UBE3A, UBE3C, UBE4A, UBL4A, UBL7, UBLCP1, UBOX5, UBR3, UBXN6, UCHL5, UCK2, ULK3, UNC13A, UNC80, UQCC1, UQCRC1, UQCRC2, UQCRFS1, UQCRH, UROD, UROS, USF1, USHBP1, USP12, USP13, USP14, USP19, USP32, USP33, USP34, USP5, USP7, VAMP1, VAMP2, VAMP4, VAPB, VCPIP1, VDAC1, VDAC3, VGF, VILL, VIP, VKORC1L1, VMA21, VMA22, VPS11, VPS13D, VPS16, VPS18, VPS26B, VPS35, VPS36, VPS41, VPS4A, VPS50, VPS51, VPS53, VSTM5, VTA1, VWA5B2, VWC2, WDR12, WDR13, WDR35, WDR37, WDR47, WDR7, WNK2, WNT10A, WSB2, XKR4, XPO6, XTBD1, XXYLT1, YDJC, YEATS4, YJEFN3, YTHDC2, YWHAB, YWHAG, YWHAZ, ZBED5, ZBTB17, ZBTB22, ZBTB7A, ZC3H12B, ZC3H6, ZDHHC13, ZDHHC17, ZDHHC8, ZER1, ZFP1, ZFP14, ZFP64, ZFYVE27, ZFYVE9, ZIM2, ZMAT2, ZMYM2, ZNF175, ZNF223, ZNF25, ZNF324B, ZNF335, ZNF33A, ZNF365, ZNF385B, ZNF385D, ZNF449, ZNF48, ZNF512B, ZNF554, ZNF559, ZNF626, ZNF629, ZNF641, ZNF668, ZNF711, ZNF714, ZNF740, ZNF804B, ZNF839, ZNF875, ZNRF1, ZRANB1, ZSCAN1, ZSWIM4, ZWILCH, ZYG11B
Column: 13578_2024_1268_MOESM6_ESM.xlsx-DataSet_2-Unnamed_7

Paper: PMC11212353 (part 2 of 6)
